Paper: PMC8334731
Source: Rummagene, which extracts columns of genes from supplementary tables. Genes are given as human symbols even where the study used another organism, and not in the table's order.

Column: fgene-12-568779.nxml--Examples_of_potential_therapeutic_agents
Caption: inhibitors available, and these proteins may act as key therapeutic targets in clinical trials (**Table 2**)  Potential target genes enriched in each molecular subtypeARRARAESR1ERGPIK3R1AURKACDKN1BCCNE1CDK4EZH2CRKLBRCA2BRCA1PIK3CAXPO1NRAS
Genes (16): NRAS, BRCA1, AURKA, PIK3R1, RARA, AR, CDK4, CDKN1B, BRCA2, ERG, XPO1, ESR1, CCNE1, EZH2, CRKL, PIK3CA
